Source: Rummagene, which extracts columns of genes from supplementary tables. Genes are given as human symbols even where the study used another organism, and not in the table's order.

Genes (9): AIFM1, COL4A5, EDNRB, GJB2, GJB4, GJB6, POU4F3, SIX5, TECTA
Column: ceo-2024-00275.nxml-Table_1-Gene

Genes (6): COL4A5, EDNRB, GJB2, GJB6, SIX5, TECTA
Column: ceo-2024-00275.nxml-Table_2-Gene

Paper: PMC12146612
